Paper: PMC4217368
Source: Rummagene, which extracts columns of genes from supplementary tables. Genes are given as human symbols even where the study used another organism, and not in the table's order.

Column: ECAM2014-192749.pdf-98-Gene_symbol
Genes (6): BCL2L1 HRK MDM2 PARP1 TNFRSF10B TP53
